Gene lists read by software from the paper's tables and supplementary files (Rummagene). Names were converted to human gene symbols, whatever the organism studied; row order is not kept.

Genes (37): IGF2BP2, QDPR, EPHX2, PTPN3, GAS2, LIMCH1, F8, IRS2, CXCL5, PTS, MAN1C1, CRYL1, GPC3, KCNMA1, RBL2, OAT, ST3GAL6, HADH, PHLDA2, TSPAN7, RCBTB2, ACADSB, TGFBR3, PEMT, PCK1, ACYP2, SLC2A2, NETO2, ABAT, PRKAR2B, PPP1R1A, ACSL1, RNF130, SC5D, SORL1, ACAT1, ETFDH
Column: 41065_2021_Article_177.nxml--Gene
Caption: the turquoise one were negatively correlated with HCC (Fig. 2c and d). The top **1**  Thirty-seven genes correlated with HCC development in T2DMLogFCCXCL5GPC3NETO2IGF2BP2ACAT1CRYL1SLC2A2PCK1ABATACADSBST3GAL6EPHX2KCNMA1SORL1ACYP2QDPRTSPAN7MAN1C1SC5DIRS2RBL2F8PRKAR2BETFDHLIMCH1HADHACSL1PTSPHLDA2GAS2TGFBR3PEMTPTPN3PPP1R1ARNF130RCBTB2OAT

Paper: PMC8053303
